Gene lists read by software from the paper's tables and supplementary files (Rummagene). Names were converted to human gene symbols, whatever the organism studied; row order is not kept.

Genes (5): POMC MTCH2 GNPDA2 FTO SH2B1
Column: 8838676.f1.docx-0-Query_protein
Caption: The supplementary material file consists of two Supplementary Tables. Table S1: top 25 over/underexpressed genes for each of 16 types of cancer. Table S2: the distribution of obesity genes and their related genes in top 25 over/underexpressed gene  Click here for additional data file

Genes (7): PCSK1 TMEM18 KCTD15 MC4R LEP NEGR1 LEPR
Column: BMRI2020-8838676.nxml--Query_protein
Caption: To identify the related genes, the corresponding proteins of the obesity genes were identified (**Table 1**)  Distribution of obesity genes and their related genes in top 25 over/underexpressed genesLEPLEPRPCSK1MC4RTMEM18KCTD15NEGR1GPR120/O3FAR1

Paper: PMC7707943
